Paper: PMC8917172
Gene lists read by software from the paper's tables and supplementary files (Rummagene). Names were converted to human gene symbols, whatever the organism studied; row order is not kept.

Column: 41598_2022_Article_8212.nxml--Gene
Caption: Three GSPs present extreme outliers with |iHS| values above 5: rs190**3**  Genes containing the greatest number of SNPs within the top 5% of iHS scoresTYRP1PTPRDGOLGA6L4RIPK4UGT2B7
Genes (5): RIPK4, TYRP1, GOLGA6L4, PTPRD, UGT2B7
